Paper: PMC13671515
Gene lists read by software from the paper's tables and supplementary files (Rummagene). Names were converted to human gene symbols, whatever the organism studied; row order is not kept.

Column: pgen.1012322.s011.xlsx-S7_Table-Unnamed_5; pgen.1012322.s011.xlsx-S7_Table-Unnamed_9
Genes (11): DCC, DPP10, PDE10A, ATP8A2, ADGRB3, PKHD1, KCNIP4, COL11A1, ACSM2A, RBFOX1, GRIK2
